Paper: PMC4865666
Source: Rummagene, which extracts columns of genes from supplementary tables. Genes are given as human symbols even where the study used another organism, and not in the table's order.

Column: main.nxml--Gene_region
Caption: The relevant data is provided in this article. See **Table 1**  The most common homoplasmic mtDNA variants in the observed sampleControlsNoncodingRNR1RNR2ND1ND2COX1COX2ATP6ND3TRNRND4TRNL2ND5ND6CYTBTRNT
Genes (11): MT-ATP6 MT-ND1 NR4A2 MT-ND2 MT-CYB MT-ND5 MT-ND6 MT-ND4 MT-CO2 MT-ND3 MT-CO1
